Paper: PMC8187151
Gene lists read by software from the paper's tables and supplementary files (Rummagene). Names were converted to human gene symbols, whatever the organism studied; row order is not kept.

Column: 41436_2021_Article_1110.nxml--Gene
Caption: Seven probands (6%) received a diagnosis for which a disease-specific treatment was known (Table **1**)  Summary of diagnoses where specific treatments were availableATP1A3GRIN2BKCNQ2PHGDHSCN2ALIG4WDR45
Genes (7): KCNQ2, LIG4, GRIN2B, WDR45, ATP1A3, PHGDH, SCN2A
